Paper: PMC8252845 (part 18 of 57)
Gene lists read by software from the paper's tables and supplementary files (Rummagene). Names were converted to human gene symbols, whatever the organism studied; row order is not kept.

Column: mmc5.xlsx-TotalGO-Unnamed_90
Caption: Multimedia component 5
Genes (542): IKBKE, PRKCZ, TICAM2, LEF1, PDGFRB, FOSL1, PPARA, NMI, TREM2, TNK2, YOD1, WNT7A, CCN2, MMP14, SNX19, BMP6, POSTN, PDHA1, AKT3, IL33R, MAP4K4, RAP2A, PGR, RBFOX2, RTN4, SNX6, TGFBR1, ACTR2, CYLD, HOXB5, SYK, ITGA11, ATXN1, PRKCH, NF1, GLI3, HNRNPD, PEBP1, IFNGR1, MAPK9, RPS7, PRKAA1, CCDC88A, ANXA2, ANXA1, TBPL1, ADAM9, PTX3, CXCL12, CREB1, CASP8AP2, HDAC6, HMGB1, LGALS9, DOCK1, FGFR2, CDC42, ACVR1, RNF2, IL18, RASA1, KIDINS220, POU5F1, FOXF2, IGF2BP3, HOXA7, RHOC, PAK2, CD276, PPARG, PIK3CD, CDC7, SPRY1, CPD, CUL2, FOXC1, APOE, TFRC, PRKCD, ARID1A, THBS1, CYBB, ING5, PLK1, PKNOX1, SPRED1, JUN, DOCK7, OTUB1, FOS, ATR, PAM, SOX5, ZEB2, OSBPL6, PRDX1, BTRC, RPS6KA4, ECM1, SPHK1, CNR1, ETS1, KLF11, SMO, NFKB1, NR1I2, CAB39, BTG2, PIKFYVE, TRIM11, ALCAM, CDKN2A, INSIG1, FZD7, RNF43, NR5A2, GABARAPL1, EYA1, IL17RB, DUSP1, SLC2A4, SIRT2, AKT2, PCK1, DKK1, LIMK1, CSF1, OXTR, LPL, COL5A3, TCF7L1, STAT6, MAPK7, RAB10, MAP3K10, CBL, ITCH, TCF21, HDAC4, MECP2, RET, DTL, DVL1, CTNNB1, MMP16, HIF1A, WT1, FASLG, CASP3, VPS4B, IKBKB, MYO1D, ACVR1B, PPP2R2A, SPRY2, ITGB1, CCND1, PRKAR1A, PLAU, ANGPTL1, ERN1, ZFPM2, HOXA1, SIAH1, PDCD4, DLL4, RBBP8, NOTCH3, TLR4, TP73, MPRIP, GJA1, SOD3, E2F3, MYO10, MMP9, CHD4, SMARCC1, WNT1, BECN1, CXCR4, CDKN1A, NOS3, MBNL2, SLC26A3, NR4A2, ACVR1C, DNMT1, CCR6, PIAS1, FBN1, DNAJA4, DDIT4, KIT, ACKR3, TAP1, KRAS, PHC2, N4BP1, AGTR1, CCNA2, PDIA3, NR3C1, MLEC, ATG12, STIM1, ARPC5, SMAD2, ILK, ARID3A, CCN1, PDGFRA, SYT1, ENG, CAPNS1, IL32, MAFB, HSPA1B, RCOR1, IRS2, PEA15, LAMP1, ARPC3, ADCY6, UBE2A, GSTP1, MAPK8, PKIA, BCL6, IGF1R, TRPS1, VIM, ASZ1, DEFB4A, RAC1, USP14, HDAC2, AGO4, IFNB1, IRF4, RAB12, PPP1R10, PRDX3, TLR3, LTF, MFN2, FEN1, PSIP1, TF, PIK3CB, BRCA2, HOXA10, SOX7, LIN28B, PRKACB, RECK, INPP5D, KLF13, SCARB1, BMP7, LRP1, HNRNPK, CXCL5, NR2E1, HMGB2, NPNT, DAPK1, MCL1, IGFBP2, SIRT7, NOTCH2, ARL5A, FGB, PKD1, RFX6, STAT3, IRF5, SMAD5, ERBB4, GREM1, PRKDC, FGG, RAB27A, FGF7, NBN, SH3GL2, RAF1, JAK2, PRDM1, TERT, MECOM, RXRA, FOXP3, CDK2, MSMO1, IL6, NARS1, CD93, SRGAP2, HECW2, ABL1, ANGPTL4, SOCS3, CPEB3, MYLK, TP53, PDGFA, KIF1B, SNAP25, HOXB7, RHO, JARID2, MAP3K1, WNT10A, PATZ1, MTFP1, EP300, ATM, ACSL4, HPGD, SOCS1, S100A9, EED, H2AX, ANLN, PTGS2, LOXL2, HOXD8, BAX, PTCH1, YES1, EIF2S3, ITGA5, CDK4, SP1, CDC27, ADCY9, CAMK2D, RORA, EIF3A, APC, NR4A3, STAT1, CSF1R, TICAM1, MAPK3, NFATC2IP, MEF2A, DLC1, SMAD4, FBXW7, RICTOR, RNF183, NKX3-1, ZNRF3, ZAP70, ERCC2, E2F1, MYC, FAF1, ADAM10, FOXA1, SPARC, KLF15, COL1A1, CAV1, MAP2K7, CCND2, SRC, NLRC5, REV1, TRAF6, FZD5, NR1H4, CCNA1, TERF1, MALT1, RASGRP1, MEOX2, SYCP1, APAF1, NOTCH1, GSK3B, VAMP2, TBC1D9, FBN2, MRE11, PITX1, CBX4, IGF2BP2, BDNF, KAT2B, MEF2C, NCOR1, EDN1, JAK3, LDHB, TP63, RAB1B, CEMIP, MAPK14, CDK16, MEF2D, FOXO4, HIPK1, ALK, SNCA, RBP2, DAXX, ACTB, TNFSF11, TRAF4, ERBB3, EIF4A1, SRSF1, YY1, AKT1, HMGCR, IMPDH2, IL11, TCF12, IGFBP5, XRCC5, SSX2IP, MTHFR, TAGLN2, TIAM1, TSHZ3, PKN2, STC2, CXCR2, CCNT2, L1CAM, FZD3, HIF3A, XPA, ANO1, BCL2L11, SHANK2, GRB2, ERBB2, CAMK2G, SFRP2, RAPGEF2, LDLR, VPS35L, KDM6B, GPNMB, GPM6B, FOXQ1, SEMA4D, VSNL1, ATAD2, BNIP3, SMAD3, EFNA3, TET2, S100A8, MBD2, RASSF5, PIK3C2B, PAK1, BMPR2, FGFR3, MYCN, NTF3, MDM2, GADD45A, SLITRK1, ROCK1, NCOA3, REST, FCGR2B, MSH2, HMGA1, LRP6, ATF4, RAB13, CASR, BCL10, GDNF, MTOR, PSME3, TOB2, KLB, PROP1, MSH3, WNT4, MAP3K8, GAPDH, FKBP1B, WNT3A, TGFB2, NODAL, ROS1, GNAI2, STAT5B, ZBTB4, ARF4, RYR3, IL25, FOXN3, ITGA6, MET, PDGFB, PTEN, COPS5, SLC1A2, GATA3, AXIN2, FBXO11, HNRNPU, SOX9, CDC14A, CTCF, HPSE, TNF, PLAUR, MPL, EGFR, MSH6, BUB1, DMD, HK2, JADE1, CACNB2, AXL, IQGAP1, RERE, PRKCE, EGLN3, BBC3, MYB, HNF4A, SMAD7, VCAN, EPHA2, PLXNC1, DLL1, ALOX5, PIK3CA, CEMIP2

Column: mmc5.xlsx-TotalGO-Unnamed_91
Caption: Multimedia component 5
Genes (540): CLTC, JUNB, BTK, S100A8, PEBP1, XRCC5, BRCA1, PDGFC, RAP2A, SLC2A4, MAPK3, ADCY9, PTGS2, ANAPC16, EPAS1, NR2E1, CCDC88A, DET1, SRC, CDK19, TAF5L, ADAR, JUND, CRIM1, KDM2A, USP14, MYD88, CTCF, BCL9, ARHGEF2, KLHL5, DAPK3, CLOCK, DERL1, MFN2, ZFYVE9, PTK2B, EPHA5, RERE, RAPGEF2, MITF, CHUK, DLC1, MEF2A, BTG1, MECOM, RHOA, CCNE1, MDM4, NR3C1, SLIT3, TP73, PICALM, ID2, JUN, RORA, PAX8, TGFBR2, INHBB, MET, PAK2, ACTR2, PRDM1, PRKG1, LPL, TRIM32, ACVR1, MECP2, GLI1, MAFB, FOXC1, HK2, CDKN2A, CD274, NR1H4, NOTCH1, KDM6B, FOS, ANXA2, CDKN1B, NKD1, TCF21, CASR, ANXA1, IFI27, ATG5, KIF1B, TNFSF10, PKN2, PIK3CA, MEF2C, ROCK1, APC, ELMO2, CD68, SIRT2, LDLR, YWHAG, KIT, APOC3, TPM1, PPP1CC, LRP6, INTS6, ANG, RPL11, HNRNPD, MAD2L1, ARF4, CD82, STK4, RPS7, S100A9, CYP19A1, PDGFRA, COL3A1, CD44, NODAL, NOX4, PRKCE, PLAG1, DAPK2, CUL2, PIAS3, HIF1AN, JAK2, LAMC1, MEN1, RHOC, POU5F1, PHC2, CBL, NCOR2, TOMM20, ITPR1, ZAP70, BNIP3, NLRC5, NARS1, BMPR1A, ARL6IP5, SMAD3, HDAC6, DUSP10, EDN1, CSF1R, ATR, HMGCR, PURA, BMF, PRKACB, NRP2, FURIN, HMGB1, GLI3, CTNNB1, IFNB1, MLH1, TLR4, GPC5, MSH6, PPP1R10, TRAF3, FBXW7, HDAC4, RORC, CASP8, GNAI1, TNF, TRAF4, IFT88, ESR1, NOS3, PSME3, CAPRIN1, SPRY2, CCL2, IGF2BP3, SPIN1, CHEK1, CAV1, ARIH2, GPS1, VAMP2, PDCD10, KCNH2, ITGB1, STAT3, ING5, IRF1, NTRK2, TFPI, MAPK8, TNKS2, E2F3, PPARA, WNT3A, SMAD2, DR1, FSCN1, BMP6, ARL5A, DDR1, TGIF2, TNFSF12, CAB39, UGT2B17, ERBB2, MAP3K7, PAK1, S100B, IL10, CXCL5, COTL1, FBXO31, REST, RCOR1, SREBF1, PLAUR, FOXO1, NR4A2, CBX4, MYH2, WNT7A, PRKCZ, MMP16, SEMA4D, TNFRSF11A, HNRNPU, PRPS1, SAMHD1, ZBTB4, SHC1, OSTF1, RAP1B, EFNA3, ADCY6, POU4F2, BMP2, PITX1, CD151, ANLN, ITGB3, RASGRP1, GSTP1, LOX, ECHS1, TBK1, NUMB, ABCB1, ARFIP1, MAP4K4, BDNF, MAP4K3, SOX6, COL1A2, RARB, ATG7, MBD2, ACVR1B, DUSP1, NAA10, BID, PHLPP2, CARD11, EGFR, CXCR2, VEGFA, RAD50, PTPN11, PRKDC, CEMIP, NMI, MARF1, PCNA, FZD7, NANOG, PIK3CB, CD24, SMARCA4, ARID3A, EEF2K, CRTC1, SIRPA, MSMO1, LEFTY1, CEMIP2, PLXNC1, CSNK1A1, SNX6, GREM1, SIAH1, NEDD4L, PRP4K, PRKAR1A, NFYC, IL18, RBBP4, JAG1, MMP14, GPC3, TLR7, SLC2A1, TBXT, SH3GL2, PAK4, BBC3, SOCS3, PDLIM7, KDR, PIAS1, SLC16A1, ASZ1, BECN1, RET, SERPINB5, BCL10, PDGFB, NF1, CACNB2, PRKD1, DVL1, FLOT1, GRIA2, CDK1, KLF4, BCL2L10, TERF1, SNAP25, DLL4, IL6, RAD23B, DEK, SELE, RRAS, IGF1R, TCF3, RIN2, GATA3, GJA1, AGTR1, PTPN1, TRAF6, VLDLR, TLR3, YY1, CBLB, CDKN2C, TGFB2, CAMK2G, FASLG, MAOA, HSPA4, ULK1, TP63, CDK4, SLC6A4, CLCN3, CSF1, CYLD, SMAD4, CDK2AP1, BIRC5, ATM, PIK3C2A, AKT1, FASTK, PLK1, ACSL1, SUZ12, EGLN3, TTK, APP, SPRED1, PIK3CG, LOXL2, ZFP36, GABARAPL1, PLAU, OXTR, MTPN, FGA, HOXB7, CDKN2B, BCL2L1, MTAP, TSG101, TFF1, PCGF2, BCL2L11, FADD, ICAM1, STC2, FKBP1B, DNM1L, MAP3K1, EGF, EPHA2, KMT5A, FMR1, FGF8, SPHK1, HSPA8, SNAI1, MEIS1, FANCA, RAF1, DPYSL2, GRB2, HRAS, RAB13, CD40, RASAL2, CDK2, MAP3K14, SMAD7, SDCBP, HMGB2, SRCIN1, TNIP2, CYBB, ARPC5, RTN4, RAB14, TAP1, YES1, CDX2, RAB18, CADM1, PTPN2, GSK3B, CTBP1, SOD1, CDH2, STK11, PSMD9, RELA, PRMT5, TSHZ3, PKD2, LIF, PRKCD, TNFAIP1, CCNF, MAP2K1, YOD1, TGFB3, TNFSF13B, TACC3, IGFBP5, RAX, SYK, RB1, GCM1, PADI2, TGM2, BMAL1, PPARG, HIPK1, FLOT2, HES1, CREB1, THRB, IL6R, LTF, TGFA, LEF1, CXCL8, NOD2, FXN, WNT4, TRAF2, JAK3, SOX2, FGFR3, SDC4, RAB5B, ASF1B, EP300, NTRK3, BAX, EYA1, BGLAP, HADHB, CLU, FOXG1, PTHLH, ROBO1, BTG2, PIK3CD, RASA1, CCNT2, HDAC2, GFRA3, RUNX1, ARNT, HDAC1, LIN28A, FOXO4, RAD21, NFKB1, RAN, PLXNB1, EIF3A, TNFSF11, PPP2R1B, LIMK1, PROX1, TRIM71, SHANK2, ATG4A, HTR2C, DIRAS3, POR, ITGA5, LATS2, TWIST1, BCL11A, STAT5B, ALDH5A1, RNF123, NRAS, MDM2, ACLY, MAGEA3, CD8A, RAB1A, CCL7, PRKAA1, CREB5, FOXP1, SRF, SETD2, CXCL12, RAB15, ETS1, PIK3R1, AURKB, RGS2, HUWE1

Column: mmc5.xlsx-TotalGO-Unnamed_92
Caption: Multimedia component 5
Genes (523): ACSL4, ZIC3, WNT7A, EIF4A1, WNT1, FOXP1, ULK1, ALOX5, MEF2D, TBK1, PXDN, PEA15, CKAP5, PER1, CCR6, ATXN1, ERN1, AHR, SOD1, PPP1CC, TLR4, NR1H4, KLF2, LRRFIP1, OLR1, DOCK3, RAF1, TCF4, TTK, NOTCH1, SUFU, CDKN2A, CDC42, ZAP70, BMP2, CASR, MTA1, LEFTY1, ENG, CYP19A1, MTA2, POMC, KAT2B, REL, SYNCRIP, NRAS, DUSP10, PATZ1, NOX4, STK11, TGFB3, CREB1, G6PC1, DUSP1, SSX2IP, CYBB, BMP6, EGFR, INPP4B, TRAF2, EDN1, MTOR, PCNA, SMAD1, GRB2, FOS, MET, DAXX, BCL6, PRP4K, YES1, IRF1, RHOB, HRAS, ARID4B, IQGAP1, COL1A2, SPRY2, FANCA, APOB, SPP1, TGFBR1, SRSF1, SPRED1, SP1, STAT5B, CTNNB1, OSBPL6, IL13, OTUB1, GFRA3, ABCB11, FBXW7, LDHB, PSAP, RAC1, TSPYL2, CCR1, UCP2, NFIA, RAB1A, E2F1, RGS2, PBX1, TNFRSF10B, CLCN3, TFRC, VEGFA, NOB1, RBP2, TP53BP2, ECM1, DKK1, PDLIM7, ADAM9, BSG, MASTL, HNF4A, SLC34A2, POR, TP53, ARPC3, NR2E1, CPT1A, CRKL, CCNE2, PTGS2, DERL1, SPI1, ANGPTL4, RAB24, ARNT, RAB14, NFATC3, AKT1, ROBO1, ALK, CCNA1, AXL, MYC, DGUOK, SPAG9, MAP2K3, MDM2, FGF2, SYT1, OTUD7B, WNT10A, ITCH, BCL9, ABL1, AGO1, RAN, EEF2K, ICAM1, HAL, L1CAM, CDKN1A, CD274, FGFR3, MMP1, VHL, RPTOR, PAX8, PTPN1, TNFRSF12A, THRB, CCNT2, SMO, NRP2, MAPK3, CARD11, SNCA, INPP5F, TRIM24, SFRP2, MTPN, AURKB, EP300, EPHA5, ID2, PROX1, RCOR1, ELF5, MCM8, ABCB9, CDK2AP1, SIX2, DNAJC27, LTF, ESR2, IL1B, PHC2, FZD6, WEE1, NF1, KPNA4, E2F3, NET1, CLTC, CDK6, ATM, MFN2, CXCL12, SCARB1, PRKAA1, MEF2C, GSK3B, SOX9, ILF2, NEFL, BGLAP, NR1H3, FGF8, GRIA2, GPNMB, CCND3, RARB, HOXA1, PDGFB, WNT4, CACNB3, PTPN2, CDK4, CLU, IRF4, CXCL2, CENPF, BRCA1, CNR1, HK2, GIT1, NASP, ACVR1C, SEL1L, TP73, RORC, HOXB5, GABARAPL1, GSTP1, FKBP1B, UBE2I, CCL5, ERBB2, SFRP4, BIRC5, PTK2B, OSTF1, LOXL2, PIK3CA, SERPINB9, BAX, JAG1, PDHA1, COL4A2, SNX19, RAB15, IL17A, INPP5A, IL10RA, KSR1, RNF2, EFNA3, TGFA, TMEM64, FOXO1, BMI1, ELF4, CD93, HNRNPU, IRAK1, HOXB8, GCM1, ANXA2, DOCK7, APAF1, AGTR1, USP14, AMFR, CAV1, IMPDH2, TCF3, THBS1, VEGFC, REV1, NKX3-1, OXTR, DOCK5, APP, CCNT1, SMAD3, PTPN11, RELA, BNIP3L, ACTR2, CBLB, SRC, MECOM, SOCS2, CCL1, SPARC, PIAS1, CXCR2, PTEN, MSH2, APOE, PTP4A1, RPS7, STAT3, JUND, NBN, IGF1R, TF, KIT, EGF, ARL5A, GOLT1B, WNK1, DDIT4, TSG101, YOD1, RAD50, FGFR1, PDCD10, ATF6, UBE2A, HMGCR, WT1, BTRC, EPAS1, ZEB2, PAM, VAMP2, NLK, SNAI2, IDH1, TAF9B, KRT5, S100A9, IFNB1, BTG2, FOXG1, CHRM1, RAB13, PURA, TCF7, SERPINB5, NOS3, PDGFRA, BCL10, RET, TLR3, SIAH1, POU4F2, ROS1, SNAP25, FOXO3, PHLPP1, WWP1, TIMP3, NPAT, MMP3, IGF2, TACSTD2, COTL1, KDM5B, RPL11, SDCBP, RUNX1, FOXF2, JMY, CCNE1, DNM1L, YY1, PLAU, DVL1, TRIM71, RAB5B, SERPINH1, TWF1, CSF1R, FOXA1, HIPK1, ARHGDIB, EGR2, TAB2, ROCK1, CASP8, JADE1, CSF1, PRKCD, SMARCA4, PIK3R1, TIAM1, ITPR1, ARHGAP12, TICAM2, TRIM11, MEN1, PAK2, MAPK9, MAPK7, STX16, RAD21, BMPR2, LRP6, BMF, MAP3K10, CXCL8, GPC3, KRAS, SHC1, SCAI, PICALM, BNIP2, PRDX3, HOXA10, NODAL, ESR1, GATA6, TNF, HMGB2, TNIP2, PLK1, SMC1A, NOTCH3, TNFSF12, MITF, FASTK, TP53INP1, HDAC1, INSIG1, INTS6, CASP3, MAPK8, CYLD, MYD88, S100A8, MAP2K7, RAD23B, S100B, HMGA2, SLC11A2, MECP2, CAMK2G, TRAF3, DUSP2, E2F2, GRM7, PTK2, ARHGAP19, CTCF, ARPC5, REST, SMAD2, FBN1, E2F5, ATF4, FCGR2B, TNFAIP3, CTBP1, CRIM1, KDR, CKB, GNAI3, CAMK2D, BMP7, IRF7, IL18, SRR, MSH6, RASGRP1, WNT3A, MCM2, TOMM20, CPEB1, NR4A3, NPC1, PKD2, PRKCZ, TSHZ3, MAP3K7, CA2, MALT1, ANG, NTF3, VSNL1, MAP3K12, SRF, IL6R, RABEP1, MAP2K1, BNIP3, PKD1, ALDH5A1, ERCC2, RBBP8, ABL2, RB1, FOXP3, BCL2, ITGA5, FGA, AXIN2, PPARGC1A, JUN, PAPPA, INPP5D, FOSL1, MYO10, LGALS9, HSPG2, ATG7, HSPA1B, PPP2R2A, CCL7, SOX4, HIF1A, MMP14, NOD2, DLC1, SREBF1, STK4

Column: mmc5.xlsx-TotalGO-Unnamed_93
Caption: Multimedia component 5
Genes (531): TRIM71, XRCC5, TNKS2, RICTOR, MCM3, CDK19, IL4, SETDB1, FOXF2, RTN4, FZD7, MAP2K1, CTNNB1, CCN2, TRADD, HSPG2, ATG4D, CDH2, CDK1, COL5A1, KIT, CNR1, MPL, TGFBR2, CXCR2, IL10, MYO1D, CEMIP, CASR, LEFTY2, RAC1, HSF2, HIF1A, CCNA1, VAV3, PAX8, ACKR3, NR1I2, SGPP2, S100A9, INPP5A, ITGB1, ZIC3, GNAI2, TFF1, GRB10, ADAM9, HMGB1, PLK1, TSHZ3, TF, IL1B, CCR6, CCL5, MTFP1, NSD3, CAV1, HTR1B, PDHA1, TFEB, AGTR1, DKK1, TAB2, CCNT2, GSK3B, VCAN, DAXX, PHLPP1, PLAUR, LIN28B, ADAR, TRAF3, NF1, BUB1, TSG101, IL11, CCR1, RAB27A, PRKAA1, SRGAP2, CD40, LIF, BTG1, HMGA1, RGS2, IGFBP2, INSIG1, TLR4, MAP2K7, HDAC4, PIKFYVE, CCNT1, SLC1A2, PKD2, CDK2, PLXNB1, CDK3, ITGA11, SDC1, GATA3, PTCH1, EIF2S1, RHO, BMAL1, HMGB2, PPP2R2A, NCOA3, ANO1, RAPGEF2, AKT1, AIFM3, PRKDC, KDM2B, P4HB, COPS8, ATP5F1B, PIK3CB, RAB11FIP2, SNCA, FGA, PTPN11, LAMTOR5, CBL, CASP8, SOCS4, WNT4, HOXA7, MSH6, AKT3, NAV3, GLI3, PTEN, BCL9, HOXB8, MLH1, HIPK3, STAT5B, IRAK1, MEN1, CLU, PLAG1, NCSTN, ERBB2, SIRT2, CCL20, PCNA, EPHA5, SCARB1, MMP9, NOX4, LIN28A, IGF1R, IGF2BP3, ERBB4, ING5, DNMT3A, SRC, CHEK1, FBXW7, NODAL, HRAS, ABL2, REL, TGFBR1, MYLIP, L1CAM, PPM1A, HIPK1, PLXNC1, BIRC5, GNG13, IL6R, UPF2, NTRK2, IKBKB, RUNX2, CPEB3, CDH1, CYLD, LGALS9, E2F3, SND1, GSE1, ITCH, RORA, DET1, DUSP1, TAF10, RAB18, ALOX5, BMP2, TBPL1, USP14, NLRC5, BTG2, MECOM, SIVA1, HSPA4, ANXA2, SIX2, HADHB, JAK2, SKI, CYP7B1, MEF2C, EGFR, UBE2N, CHD4, MCL1, IL6, BTK, GLI1, RAP1B, METTL3, SEL1L, HOXD8, PADI2, NR1H3, CENPF, RPS6KA4, JUNB, TACSTD2, MAPK8, TAF5L, FBN1, VEGFC, SUFU, VEGFA, YAP1, TET2, PRKCZ, MEIS1, RAB10, FLOT2, WT1, NOVA1, ERBB3, DHFR, POLR1H, IRF4, MYO10, CPEB4, TGIF1, NTRK3, MAD2L1, NBN, CTCF, TIMP3, DDIT4, DOCK1, HMGA2, CSF1, GAPDH, FGFR1, SCAI, TP73, ICAM1, SMAD5, ADCY9, PTPRD, FOXC1, NPAT, NEDD4L, DVL1, CD274, PIK3R1, PPARG, AXL, TCF3, GRB2, SPIN1, MITF, MYH2, ABCC2, ROBO1, JCHAIN, TNFSF11, PRKCD, PRKACB, WNT10A, NR3C2, ETS1, SPRED1, S100B, CCNA2, ARHGEF2, S100A8, FGF2, TPM1, RABEP1, CXCL5, CSNK1A1, NFYC, ATG5, YBX1, SMAD3, CYBB, CRTC1, GJA1, RAB12, IL12RB2, ILF2, TMEM64, GSTP1, PIK3C2B, DERL1, H2AX, TRIM11, MAPK3, MMP14, PEBP1, ENG, GDF5, ARID4B, FOS, NFKB1, RAB1A, PRKD1, IQGAP1, CACNB3, WNT7A, POU5F1, SOX9, FGFR3, CLDN1, LASP1, EGLN3, CARM1, SOCS3, PIK3CA, GABARAPL1, TLR2, KDM6B, TP53BP2, SOX2, TCF4, LAMC2, NAIP, BCL2, SMARCC1, C1QTNF9, LDLR, RASGRP1, BCL11A, TFPI, TGFB2, BMP7, RHOA, SOX7, QKI, CRKL, CCND2, SLC6A3, PPARGC1A, CDKN1A, PRKAR1A, RAF1, NPC1, CDKN2C, FCGR2B, CRIM1, PXDN, ARPC5, UHRF1, IRF1, KRAS, ARID3A, RDX, PSAP, EED, YY1, FASTK, ANXA1, AGO4, MEF2A, GATM, PTPN2, SLC2A4, ZAP70, WNT1, FZD6, ABL1, DYRK2, AKT2, CACNA1C, DNM1L, HIF1AN, KRT5, HIF3A, NDST1, BAX, DEFB1, HOXC13, EN2, NR5A2, SYK, ELF5, PRKAB1, JUN, MBD2, VPS4B, CREB1, STAT6, MDM2, PKN2, CUL2, SIAH1, PRDX6, BNIP3, FGF8, PAK2, BACE1, IGF1, CD276, INPP5D, HNF4A, NCOR1, ZFPM2, PTK2, COL1A1, NRAS, PTK2B, TNFSF10, LEFTY1, TNFRSF10B, WNT3A, IL32, FOXO1, TIAM1, NOS3, CKB, CCND1, THBS1, CD24, BMPR1B, PCGF2, MAP3K1, FAS, GADD45A, APOE, FZD5, HLA-G, FAM91A1, CYP2J2, NASP, CXCL12, PRDX3, TNFSF12, FGFR2, SRCIN1, CLTC, FKBP1B, CEBPB, ERCC2, PPM1D, HOXB7, CAMK2D, ATM, PIK3R3, PCK1, SOX4, SPRY1, CDX2, UBR5, RET, RYR3, EDN1, ATXN1, TERF1, PTMS, ITGB3, MEOX2, ATAD2, TICAM1, MMP3, RELA, GRIA2, HNRNPA1, DAPK1, RB1, HDAC6, MYC, CCN1, SMAD7, HES1, PATZ1, SKP2, TP63, CXCL10, ZFP36, ILK, CXCL8, LAMP1, CTBP1, PAK1, TNF, GCM1, CCNE1, PDGFRA, TNFRSF12A, NOTCH1, RRAS, CHUK, MTOR, MCM8, PDGFB, TNFAIP3, RAB5A, MTA2, MAP3K7, SUZ12, SLC7A5, TCF21, RPTOR, TRIM32, IMPDH2, MAP4K4, CAB39, AURKB, CCDC88A, ID1, ELF4, APC, DLL4, RCOR1, CDK6, CDKN1B, APP, KAT2B, EP300, POLD1

Column: mmc5.xlsx-TotalGO-Unnamed_94
Caption: Multimedia component 5
Genes (523): RET, STK4, UHRF1, PAK2, BRCA2, CDKN2B, MAP2K1, UCP2, APOE, CCL20, SNX19, SCO2, FGF2, MCM8, GATA6, ACTG1, PTHLH, NODAL, ARID2, FADD, MAGI2, BMP6, CCL5, OTUD7B, CDK19, GLUL, CTCF, MYADM, SIVA1, HSD17B1, SUFU, CHEK1, TUSC2, CXCL12, CYP11B2, POU5F1, SCARB1, CDC27, SDC1, MCL1, HELLS, APOC3, PTPN11, MBD2, MMP9, ITIH5, CD82, HDAC4, NCOR1, CDK16, TGFA, FCGR2B, RELA, SP1, NOX4, CDK2, PROP1, WT1, PRKAA1, EPAS1, NF1, PRKCE, MTPN, TERF1, TAF5L, BCL2, RDX, WNK1, PDCD4, TGFBR1, NR3C1, PIK3CD, USP14, AURKB, ULK1, CACNA1C, PRKDC, STAT3, SIX2, PPARG, PRKD1, APOA5, WNT7A, CYP2C8, BCL2L10, ICOSLG, RAC1, S100A9, HIF1A, SYCP1, FOS, CXCR4, CLTC, FLOT2, S100A8, MET, KLK6, ANGPTL4, DMD, FGFR2, HAL, HSPA1B, SYK, PDIA3, EGFR, DNM1L, APOB, TACSTD2, LEF1, PTGS2, SPHK1, SNCA, KLF15, EEF2K, LAMC1, ROBO1, CCNE1, CDC42, CCNL1, DUSP1, SHC1, ANO1, PRKCZ, LLGL1, DUSP2, DDIT4, PDE4B, BCL6, TTK, RAPGEF2, CHRM1, TRAF2, PCGF2, ABL1, BRCA1, TMEM64, HNRNPD, MYB, MTSS1, SRSF1, MAPK8, RBBP4, IL6, WNT1, TWIST1, TIMP2, TBXT, RAD51, SLC39A8, NFIB, TSPAN14, BUB1, PADI2, REV1, L1CAM, NEDD4L, GATA3, AR, ITCH, KDR, SUZ12, TSPAN1, DGUOK, MXD1, NOTCH3, PCNA, UPF2, LIF, LEFTY2, NCSTN, GJA1, WEE1, RNF123, LRRC59, PAK1, IL6R, SSRP1, WNT4, KLF13, SNAP25, MAP3K5, ARHGDIB, RAB27A, ACLY, PKD1, SMO, EP300, GNAI3, TSHZ3, NOTCH2, SMAD2, IGFBP5, MAPK3, LGALS9, KRAS, CCDC88A, NR2E1, VEGFC, CDH2, PDGFA, TNFAIP1, PKD2, MAPK14, CHUK, HRAS, E2F1, PLXNC1, POSTN, ARPC3, STMN1, PKN2, ARL5A, CAMK2D, PTPRD, FOXA1, ERBB3, SIRPA, EZH2, PPARGC1A, CDK4, RUNX1, PIK3CB, TP63, HK2, KCNH1, NCAM1, SAMHD1, DERL1, PIK3R1, DOCK3, COL4A2, GAS1, RICTOR, SLIT3, QKI, JAK2, TNFAIP3, RAP2A, MECP2, HMGB2, BMP7, DYRK1A, RAP1B, TICAM1, VHL, GDF5, NEDD9, ATXN1, VLDLR, BCAR1, HES1, BTG2, CCNT1, JUND, WNT10A, HDAC1, PER1, ERBB4, EIF2S1, GSTP1, SNAI3, EDN1, PTEN, SFRP2, CADM1, SNX6, NANOG, PCBP2, CXCL8, ABCG2, REST, SKI, GCFC2, RUNX3, TNF, PICALM, TBXA2R, NCAN, GLI3, AKT1, THBS1, CPEB3, IMPDH1, AQP4, FZD5, SFPQ, CBL, CIT, SOD2, SOCS1, PRKCH, CDH5, RBL2, TDG, TGFBI, UBR5, PDGFC, CDKN1A, TP53, UBQLN1, ATG4C, PSME3, ICAM1, CD93, MITF, SDC4, BCL11A, COMMD1, PTGER4, AXL, HDAC6, BAX, NOD2, KDM4A, ADRB1, CUL5, FURIN, TYMS, SLC2A1, SATB2, PTK2B, NEFL, NCKAP1, TCF3, IL17A, SMAD4, TNFSF10, P4HB, POMC, FOXP3, GRB2, HDAC8, CCNT2, IL10, IGF1, HNF4G, AKT2, PLK1, STAT6, PRDX1, SIAH1, FGFR1, RAB13, FOXM1, PALS1, MSH3, HDAC2, HMGCR, ANXA1, UBE2C, TLR2, CDK2AP1, DAB2, ACVR1, MAP4K3, STK11, ERBB2, ARHGAP12, FGFR3, ADAR, SLC7A5, NAV3, REL, JUN, PIK3R3, SCAI, ESR2, FAF1, MYH2, AIP, HLA-G, DAPK3, SLC6A4, SDCBP, MSMO1, ARFIP1, ILK, BTRC, SMAD3, PRKCD, MRE11, NAIP, PPP1CC, LRP1, MMP14, ERBIN, CDC25A, CNR1, MTAP, UBE2I, TRIM24, CCNA1, TAB2, CSF1R, TGFBR2, CAV1, AHR, EIF4A2, KDM3A, PTK2, MAP3K10, GNA13, TAF10, IL11, FBN1, BMPR1A, CD274, ANGPTL1, SULT1A1, RAB14, ROCK1, PRKCB, EIF4G1, PIM1, BCL2L11, EED, SPP1, NCOA1, NLK, RAX, OLR1, MSH2, CPEB4, RASSF5, GABARAPL1, LIMK1, FZD3, RERE, TGFB2, TAB3, WNT3A, CXCR2, SLC34A2, TSG101, ELF4, SFRP4, MMP24, IGF1R, FRZB, IFNAR1, NR4A3, HPSE, MEF2C, BMP2, CAB39, ENG, APAF1, ATM, BMPR2, EN2, RB1, APP, FMOD, NR1H4, STAT5B, CACNB2, ADCY9, NKX3-1, PRMT5, CARM1, SREBF1, RHOA, GNAI1, UBE2N, IMPDH2, VAC14, RHOB, FMR1, CCR1, ETS1, TPM1, KLF11, CBR4, RUNX2, HOXB5, PIM3, MTA1, STAT5A, BTK, HMGB1, MEOX2, GSK3B, CTBP1, CDK8, TGFB3, MMP3, CTNNB1, RAF1, BMP1, LRP6, FZD6, PTPN1, CPEB2, IL1B, KDM6B, SOCS3, MEN1, BTG1, CASP8, CKB, CD24, SLC11A2, BNIP3L, TNKS2, RNF43, BTG3, TLR3, PIAS1, CASR, HNRNPA3, SLC16A1, TBPL1, FGF7, HPGD, IFT38, PDGFRB, ZNF254, NOTCH1, MFN2, CSNK1A1, COL3A1, GREM1, GPD1L

Column: mmc5.xlsx-TotalGO-Unnamed_95
Caption: Multimedia component 5
Genes (533): PTK2, BRCA2, FOXN3, SETD2, IL10RA, SERPINB9, YWHAG, LDHB, HDAC4, SMO, ARID4B, RAB13, IRF1, SRCIN1, POLR1H, FOSL1, CYP11B2, HIF1A, NR0B1, FZD3, CCL5, PTEN, CYP7B1, CDK16, INSIG1, YBX1, FOXO1, TFPI, BTG1, CYP2C19, HSPA4, NR1I2, NTN4, RELA, SIRT2, COX18, KCNH2, FGF7, RAB1B, MECOM, SERPINI1, PDGFB, GATA6, TUSC2, SREBF1, MMP9, CALCR, GPNMB, YY1, HNRNPA1, IMPDH2, PRDX6, MUC1, CD40, VSNL1, STAT1, PIK3CB, CYC1, VPS4B, SULT1A1, SOX2, ASF1B, SOCS2, SPP1, SRSF1, FZD7, CDKN1A, PLXNC1, YES1, ERBB3, CDK2, IGFBP2, ACVR1C, PSAP, EPHA2, SPRED1, GCFC2, PRKAA1, ANG, POU5F1, MEF2C, VAMP2, MAP3K1, CCNT2, HMGB2, CCNB1, DLL4, PTX3, DKK1, KDM2B, ATG7, TLE4, PIK3R1, BAP1, RPS6KA4, COL3A1, ROCK1, AKT2, ARID1A, ICOSLG, PCBP2, RHOC, RPTOR, IL12RB2, NCOR1, ABCC2, IFNAR1, TPM1, PRKD1, POLE3, HERC4, TET3, SP1, MAOA, TNK2, TGFBR2, FOXG1, SFPQ, BIRC5, CDC7, PALS1, ARNT, NFIA, TNF, OTUB1, REL, SDCBP2, CDK6, HLA-G, MAFB, CDK2AP1, JAG1, MASTL, SLC2A4, VAC14, LHCGR, MFAP4, UBQLN1, NF1, NOTCH2, DVL1, TNFSF10, SPRY2, MTHFR, TAF10, TF, BECN1, PRKAR1A, CCNL1, G6PC1, HMGB1, MARF1, SLC11A2, NASP, PTK2B, WNT1, SLC6A4, RAB15, GLI3, NCOR2, XRCC5, JAK3, CD226, MYC, APOE, RAD51, NTF3, MAD2L1, RTN4, IKBKB, CEMIP2, IRAK1, GATA3, MDM2, EP300, SOCS1, RERE, TRIM68, JAK2, FURIN, RFX6, ATF4, ABL1, KCNN4, KRAS, MAP3K7, TERF1, EIF3J, BTG2, PKN2, ARID2, ENG, SNCG, TMEM64, NTRK3, RET, RABEP1, TNFRSF12A, FGB, PPARGC1A, BTK, SLC2A1, BID, ANGPTL4, BTRC, GCM1, ACTR2, AKT1, MAP2K7, PSME3, PAK4, CLDN1, TDG, RORA, STAT5B, MBD2, PLAUR, PPARG, MPL, SPRY1, BMPR1B, YWHAZ, E2F6, WNT7A, SMARCA4, AR, APOA5, BDNF, GMNN, ID2, MAP3K5, CCRL2, TET1, MSMO1, USP13, TCF7, RBL2, RAC1, IL18, MAP3K12, APAF1, PRKCH, SERPINH1, CD24, LRRFIP1, E2F1, ANAPC16, AHR, EIF3A, PRKCD, TYMS, NODAL, EED, TNFSF11, SMAD7, CXCL12, NRAS, SKP2, LEF1, STAT3, FGF2, PIM3, FZD5, CDC40, ARID3A, JAK1, PTCH1, KIT, HOXA7, PBX1, TRAF6, SYK, RUNX1, ACLY, DNM1L, TRAF3, KAT2B, TP53, NOTCH1, CDKN2A, NDRG2, JUNB, PIEZO1, CAMK2G, KIF23, S100A9, HOXD8, TGFB2, RHOA, PRKDC, SPHK1, TIMP3, IL11, TGFA, ANXA2, TNFAIP1, ACSL4, TRADD, TLR3, NPC1, LGALS9, E2F3, SMAD3, JUND, ATG5, BBC3, MMP7, SNCA, GNAI1, CYP7A1, PAX6, BMPR1A, TBPL1, BNIP3L, TXNIP, REV1, IFI27, RRAS, NR4A2, PIKFYVE, NDST1, SH3PXD2A, FGFR3, BMPR2, LEFTY1, LTF, CSNK1A1, IGF2BP1, POSTN, JADE1, EIF2S1, CPEB1, PDCD4, PROP1, RAN, INPP5D, DNMT3B, PGR, ITGA11, TNFSF12, ADCY9, PAX8, GNA13, PSIP1, RYR3, FSCN1, BUB1, CD44, ACVR1, ADAMTS9, HSPA1B, DRD1, JARID2, CDK1, PLK1, LIF, LDLR, PTGER4, UBE2I, PHLPP1, YOD1, PPARA, NEDD4L, PTGS2, HNF4A, EGLN1, EPHA5, TWF1, IL17A, CACNB2, GOLT1B, PER1, PRKACB, CLU, NOD2, SAP30L, SHC1, EGLN3, XRCC2, KLF11, UBA7, SLC26A3, LIN28B, ITGB3, RAB5A, FMR1, MFN2, TSHZ3, FADD, PPM1D, HIPK1, NPAT, ITGB1, CAPN6, RIN2, S100B, EGF, VEGFA, MCAM, SIX2, PSMD9, EZH2, SFRP2, TIMP2, FOXO3, BMP6, HPGD, NOS3, SNX6, SLITRK1, WNT3A, BMF, GSK3B, CHD4, ARF4, RASA1, VIM, KIDINS220, TBXA2R, RNF43, IFT88, PIK3CA, HOXB8, HMGCR, IRF4, POMC, NFIB, ANK2, PLXNB1, ITGA9, CNR1, SATB2, MET, ANK3, EGR2, PKNOX1, ZAP70, FOXC1, HRAS, SDCBP, SET, PTTG1, USP14, CCR6, APP, HNRNPU, SYT1, HOXB7, TAP1, RAD21, CBLB, THRB, SRC, TRIM24, MAP3K10, CREG1, NTRK2, CDKN1B, PROX1, WT1, EDN1, RB1, DYRK1A, METTL3, PTPN2, GNG13, PTPN11, CXCL2, SMARCC1, ABCG2, PIK3CD, PAK2, SPI1, BCL2L11, IGF2BP3, CCN1, MAPK3, COPS6, BCL10, HTR2C, CDK3, CAB39, CAPNS1, LIN7C, POU4F2, MLEC, MTA2, TNFAIP3, CRKL, NUMB, IRS2, TTF1, CCND2, CYLD, DOCK7, CAV1, REST, GOLT1A, KIF26B, STOML2, IFNG, MTOR, VLDLR, COL1A2, MECP2, OSBPL6, SELE, ERBB4, RASGRP1, ATM, CSF1, S1PR1, TACC1, IQGAP1, CD93, SCARB1, RARB, BAX, TLR2, MAP2K1, COL5A1, GSTP1, RNASEL, ABL2, ILK, GNAI3, TSG101, GRB2, DLL1, CDC25A, NOTCH3, PKD2, NR1H3

Column: mmc5.xlsx-TotalGO-Unnamed_96
Caption: Multimedia component 5
Genes (517): FBN2, DERL1, EN2, KIT, MSH6, PDCD4, DDIT4, BTK, TBC1D8B, RTN4, RELA, SOX9, EEF2K, BCL10, TP73, GNA13, PTGS2, FAS, ACVR1, SPRY2, PSMD9, JUND, CTCF, CLU, CA2, NOX4, FGF2, CCL5, MBD2, TGFB2, PDGFA, SOD1, VAV3, RAB23, SMARCC1, FGFR2, IDH1, PTCH1, TAF5L, TNIP2, NOTCH3, AURKB, CXCL5, MYB, KRAS, ABCC1, NTRK3, JADE1, MCL1, STAT3, STAT5B, ARHGDIB, MTA2, SYNCRIP, MAPK3, ADCY6, KCNH2, CEBPB, MLH1, CCNE1, PTGER4, HIF1A, HNF4A, MYD88, AMFR, BAX, NDST1, CAMK2G, NSD3, CSF1R, ID1, NEDD4L, EIF2S1, RBL1, ZNRF3, RARB, BCL2L11, SCARB1, MTA1, CEMIP2, RAD21, RASSF1, PROP1, HOXB8, OXTR, FBXO31, GLI1, EGF, AHR, KREMEN2, NUMB, CREB5, NOD2, VHL, VEGFC, HDAC1, PKD2, LIN28A, TGFB3, NR5A2, NTRK2, TACC1, IGF1R, TF, CCND1, CCR6, LHCGR, DNAJC27, TWIST1, RAB24, SNAI1, CPEB1, FASTK, DLC1, VMP1, LIMK1, UHRF1, LEF1, PRKAR1A, RASSF2, FOXF2, RDX, BMPR1B, PRDM1, ANAPC16, TAB2, PDGFB, CXCR2, LATS2, RHOC, IL17A, DNMT3A, XIAP, TNF, WNT1, EGFR, ANXA2, CCN5, DNMT1, CCNB1, TBXT, ABCC2, SETD2, TLR2, SNCG, HK2, HLA-G, PRMT5, AKT1, IL1B, CYBB, PIM1, RNF2, HECW2, CPEB3, DNM1L, SOX2, USP14, MAP4K4, IL10, IRAK1, HMGB1, RB1, LRP6, SLC6A4, ERCC2, SH3GL2, GRB10, HDAC6, FGFR1, EYA1, YWHAG, SRF, ITGA6, EP300, ERBB4, SIRT2, SET, MED13, TRAK1, TAGLN2, AXL, CCN1, ADAMTS9, TGFBR2, ARID3A, BMF, SLC1A2, APP, LZTS1, CCNT2, ABCB11, NKX3-1, KIF1B, TFRC, INPP5J, ITGB1, PTEN, HIPK3, MAGEA3, NR4A3, WNK1, KLF12, SMAD3, HIF1AN, HTR2C, SHANK2, CD24, NFIB, HIF3A, WNT3A, CLCN3, GLI3, RAB1A, APOE, PAX8, CDK2AP1, IFNB1, SSRP1, CARHSP1, CYP8B1, PIK3CG, CCNT1, LDHB, CXCL8, RUNX1, FOXQ1, BMPR1A, GLUL, RBBP4, NCAM1, CDC27, ABL1, KIF23, PODXL, ETS1, BSG, ESR1, ACTR2, CARD10, FOXN3, SPAG9, RICTOR, FGFR3, MYC, MAPK8, CYLD, FOXO4, CBL, XRCC5, MARCKS, VLDLR, TLR7, SFPQ, WNT4, SAMHD1, PBRM1, FRZB, DEFB1, HOXA7, FZD5, WEE1, GRM7, H2AX, BMP7, TLR3, NFKB1, KDM3A, CAPNS1, GCM1, THBS1, KAT2B, JAK2, PRKAB1, CDC42, NOB1, NOTCH1, UBE2N, PTK2, FZD6, TGFBR1, SIX2, THSD7A, BASP1, FOXP3, POU4F2, ALOX5, CHUK, GATM, SRR, ATF4, KLF15, CNR1, ZIC3, PICALM, LRIG1, MAP2K1, TRAF2, HDAC8, AKT3, PIK3CB, RORC, IKBKE, FGF8, JUN, RHOA, IQGAP1, DOCK1, HOXC13, IGF2, CSF1, STK11, NR4A2, TP53, GAPDH, IL11, ABCG2, JAZF1, CASP3, IGFBP5, SIAH1, PEBP1, SRGAP1, SMAD2, MICA, PKN2, P4HB, GSK3B, TICAM2, SRSF11, BCL2L2, NFATC3, TIMP3, PCGF2, G6PC1, PRKCZ, ARID4B, LAMC2, TLR4, PER1, ERBB2, NPNT, BRCA1, STIM1, HDAC2, BMAL1, HERC4, RORA, ERBB3, STAT5A, IRF2, TRIM24, UPF2, CDKN2A, SYK, PDGFRB, LAMP1, INHBB, LOX, HDAC4, GATA6, PTPN1, AXIN2, RAP1B, MTOR, RRAS, PCNA, SOCS3, GRSF1, CASP8, PLAUR, EFNA3, HSPA1B, PIK3CD, IL18, VEGFA, NKIRAS2, CLDN1, SMC1A, ETV1, SERPINI1, DHFR, ZFPM2, BTG2, NR1H4, SPRED2, RAB1B, HSPA4, ROCK1, TNFSF11, DAPK2, PAK2, CSNK1A1, FADD, LDLR, RYR3, RCOR1, BMP1, BCL11A, IGF2BP3, PSIP1, TRAF6, MEF2C, PPM1A, MEN1, FBXW7, NFIA, SEMA4D, CCDC88A, PTPRF, ETS2, PLK1, JUNB, PTX3, MAPK9, PRKDC, WT1, ZEB2, BECN1, CCNE2, APAF1, GPD1, CCR1, LGR4, PRKAA1, KDM6B, PTPN11, SCAI, SLC2A4, S100B, GADD45A, CBX4, PIK3R1, FEN1, ATG7, HUWE1, FCGR2B, DUSP10, PDGFRA, NKD1, ARIH2, MSH2, TBK1, IL6, SDC1, REV1, DAPK1, SLITRK1, HDAC9, RFX6, RAF1, NBN, DLL4, RPTOR, BCL2L1, REST, ITGA5, SGPL1, S100A8, SNAP25, MAP3K10, NASP, CEMIP, YWHAZ, AGPAT2, S1PR1, SUZ12, PLXNB1, SMAD7, GRM4, GPNMB, PPP1CC, FGA, TP63, CUL5, ADCY9, PRDX3, MMP9, MITF, GALNT7, ABCA1, FGG, MDM2, GPM6B, DLL1, TNFRSF11A, SRSF1, SERPINH1, EPHA2, FZD7, TNFSF10, TCF3, CYP19A1, DUSP1, INSIG1, VPS4B, DET1, CDK1, IGF1, APOB, EMP3, PITX1, SOCS4, GRB2, SMO, HMGB2, PTK2B, MCM2, SNX19, BCL2, TICAM1, CDKN1A, PRKACB, MAGI2, STK4, IFNGR1, CCNA1
